Source: Rummagene, which extracts columns of genes from supplementary tables. Genes are given as human symbols even where the study used another organism, and not in the table's order.

Genes (50): ACKR4 APCDD1 ARL2BP BMP4 C7 CA5B CCDC142 CCZ1 CFH CLU COL15A1 COL3A1 COMP CXCL12 EEF1D EIF3CL ERCC5 FAM3C FBLN2 FKBP1C GLUD2 GOLIM4 H3-5 HAUS7 HDAC10 INHBA ISLR LUM MIF MRPL53 NACA2 OLFML1 OLFML2B PCOLCE2 PDCD1LG2 PLTP PRG4 RABGEF1 RIN2 RNASE1 SELENOP TIMP3 TNFAIP6 TNFSF13B TNXB UBB VCAN XAF1 ZBED6 ZC3H11A
Column: mmc1.pdf-1-ENSG00000011465; mmc1.pdf-1-DCN; mmc3.pdf-10-ENSG00000011465; mmc3.pdf-10-DCN

Genes (37): APCDD1 BMP4 C7 CLU COL15A1 COL3A1 COMP CTSZ CXCL12 DCN ECRG4 F13A1 F2R FBLN2 FKBP1C GPR34 H3-5 HEG1 INHBA ITM2B LHFPL2 LUM MEMO1 MILR1 OLFML1 OLFML2B PCDHGB6 PCDHGC3 PLAC9 PLTP PLXDC1 RAB42 SNURF TIMP3 TNFAIP6 XAF1 ZBTB20
Column: mmc1.pdf-2-ENSG00000116690; mmc1.pdf-2-PRG4; mmc3.pdf-11-ENSG00000116690; mmc3.pdf-11-PRG4

Genes (25): APCDD1 ARL2BP BMP4 CLU COL15A1 COL3A1 COMP CTSZ CXCL12 DCN ECRG4 INHBA ITM2B LUM MIF MILR1 OLFML1 PCDHGC3 PLTP PLXDC1 TIMP3 TNFAIP6 TNFSF13B TNXB UBB
Column: mmc2.xlsx-ST7-Table_S7_Comparison_of_plasma_protein_level_corresponding_to_aortic_valve-specific_genes_between_individuals_with_CAVS_and_controls

Paper: PMC12148664
